Gene lists read by software from the paper's tables and supplementary files (Rummagene). Names were converted to human gene symbols, whatever the organism studied; row order is not kept.

Genes (5): CYP1A2, CYP2C19, CYP2C9, CYP2D6, CYP3A4
Column: 1556-276X-9-642.pdf-4-Enzyme; 1556-276X-9-642.nxml--Enzyme
Caption: As shown in Table **1**  Summary of accuracy and precision of the analytical method for the six probe CYP metabolitesMidCYP1A2CYP2C9CYP2C19CYP2D6CYP3A4

Paper: PMC4266508
